Source: Rummagene, which extracts columns of genes from supplementary tables. Genes are given as human symbols even where the study used another organism, and not in the table's order.

Genes (12): GAPDH, CDH2, VIM, HK1, SNAI1, ENO1, FBP1, LDHA, ALDOA, PKM, UBC, CDH1
Column: IUB-72-1175-s002.docx-1-Gene; IUB-72-1175-s001.docx-1-Gene
Caption: Reagent (Dako) for 5 min, followed by incubation with appropriate monoclonal antibody (Supplementary Table **1**)  Supplementary Table 1 Catalogue of monoclonal antibodies used in immunohistochemistry.Supplementary Table 2. Primers used for qRT‐PCR analysis.Supplementary Table 3. Antibodies used in western blot analysis  Click here for additional data file

Paper: PMC7317882
